Source: Rummagene, which extracts columns of genes from supplementary tables. Genes are given as human symbols even where the study used another organism, and not in the table's order.

Genes (21): CLEC3A, COQ8B, CYP1B1, DCBLD2, FHOD1, GNAS, GPHA2, GTF3C2, H1-8, INPP5F, ITGAX, KCNJ3, LDLR, LRRC37A3, MAPKBP1, MS4A3, NANOS3, NGEF, PCP4L1, SCAMP4, TRIT1
Column: 41540_2019_90_MOESM4_ESM.xlsx-CRC_GeneSets-Unnamed_409
Caption: of the data, the clusters of co-expression (subsequently referred to as modules, Supplemental Table **2**)  Supplemental Table 2

Genes (20): CLEC4F, COX6B2, CYP7B1, DCHS1, FIBP, GNG4, GPIHBP1, GTF3C3, H2BW2, INTS3, ITGB2, KCNJ16, KLRD1, LEMD1, LRRC75B, MSH2, NAPEPLD, NKAIN2, SCGB1D2, TRMT2A
Column: 41540_2019_90_MOESM4_ESM.xlsx-CRC_GeneSets-Unnamed_410
Caption: of the data, the clusters of co-expression (subsequently referred to as modules, Supplemental Table **2**)  Supplemental Table 2

Genes (21): CCN1, CLEC4G, COX7B2, DCLK1, FITM1, GOLIM4, GPR20, GTPBP4, INTS6L, ITGB7, KCNK1, KLRG1, LGALS4, LRRFIP2, MAST1, MTA3, NAV2, NKX2-1, PDE6G, SDHAF1, TRMT5
Column: 41540_2019_90_MOESM4_ESM.xlsx-CRC_GeneSets-Unnamed_411
Caption: of the data, the clusters of co-expression (subsequently referred to as modules, Supplemental Table **2**)  Supplemental Table 2

Genes (21): CLEC4M, COX10, CYS1, DCLK2, FKBP2, GOLT1A, GPR26, GUCA1B, INTU, ITK, KCNK6, KMO, LGR4, LSM14B, MC1R, MTFR2, NBEAL1, NKX3-1, PEBP4, SELENON, TSG101
Column: 41540_2019_90_MOESM4_ESM.xlsx-CRC_GeneSets-Unnamed_412
Caption: of the data, the clusters of co-expression (subsequently referred to as modules, Supplemental Table **2**)  Supplemental Table 2

Genes (20): CLGN, CP, CYTH3, DCN, FKBP6, GPATCH1, GPR37L1, GXYLT1, HAMP, ITM2A, KCTD1, KYNU, LGR6, LY6G6D, MTIF2, NBEAL2, NLRP10, PELP1, SELENOW, TSPAN17
Column: 41540_2019_90_MOESM4_ESM.xlsx-CRC_GeneSets-Unnamed_413
Caption: of the data, the clusters of co-expression (subsequently referred to as modules, Supplemental Table **2**)  Supplemental Table 2

Genes (20): CLRN1, CPA2, CYTL1, DDIT4L, FKBP8, GPD1L, GPT, HACD2, HAS1, ITGB1, JAK3, KCTD15, LAG3, LIF, MED18, MTPAP, NME5, PHYHIPL, SF3A2, TTC4
Column: 41540_2019_90_MOESM4_ESM.xlsx-CRC_GeneSets-Unnamed_414
Caption: of the data, the clusters of co-expression (subsequently referred to as modules, Supplemental Table **2**)  Supplemental Table 2

Genes (19): CLSTN1, CPA4, DDR2, GPR143, GRAMD2A, HADHA, HCN2, ITIH1, JAML, KDELR3, LAIR1, LIMA1, LOC730098, MAB21L3, MTX2, NNAT, PI16, SF3B3, TTC29
Column: 41540_2019_90_MOESM4_ESM.xlsx-CRC_GeneSets-Unnamed_415
Caption: of the data, the clusters of co-expression (subsequently referred to as modules, Supplemental Table **2**)  Supplemental Table 2

Genes (18): CLUL1, CPB1, CYYR1, DDX6, GPR157, GRAP, HADHB, HDGFL2, KCNA3, KIAA0040, LAPTM5, MACROD1, MYNN, NBPF12, NPB, PIANP, SF3B4, TTF2
Column: 41540_2019_90_MOESM4_ESM.xlsx-CRC_GeneSets-Unnamed_416
Caption: of the data, the clusters of co-expression (subsequently referred to as modules, Supplemental Table **2**)  Supplemental Table 2

Genes (18): CIMAP3, CMTM5, CPB2, CRACD, DAAM2, DEGS1, FOXP4, GPR160, GREB1, HAGHL, HEATR6, ITPR2, KCND3, MANBAL, MEPE, NPHP1, SGTA, TXLNA
Column: 41540_2019_90_MOESM4_ESM.xlsx-CRC_GeneSets-Unnamed_417
Caption: of the data, the clusters of co-expression (subsequently referred to as modules, Supplemental Table **2**)  Supplemental Table 2

Genes (20): CMYA5, CPEB1, DAB2, DENND5A, ELAPOR1, FOXRED1, GPSM2, GRIA2, HASPIN, ITSN2, KCNH1, LCK, MANSC1, MFSD2B, NAA25, NFAT5, NPHS2, PIK3R6, SH2D3A, TXNDC12
Column: 41540_2019_90_MOESM4_ESM.xlsx-CRC_GeneSets-Unnamed_418
Caption: of the data, the clusters of co-expression (subsequently referred to as modules, Supplemental Table **2**)  Supplemental Table 2

Genes (20): CNDP1, CPN1, DACT1, DEPP1, FOXRED2, GPX2, GRIK1, HAT1, HEXIM2, JADE1, KCNJ5, LCP1, MAP1LC3A, MGARP, NABP2, NFATC2IP, NPTXR, PLA2G4D, SH3GL1, TYW3
Column: 41540_2019_90_MOESM4_ESM.xlsx-CRC_GeneSets-Unnamed_419
Caption: of the data, the clusters of co-expression (subsequently referred to as modules, Supplemental Table **2**)  Supplemental Table 2

Genes (21): CNGB3, CPN2, DACT3, DES, FRMD8, GRB7, GRIK2, HAUS8, HJV, JMJD1C, KCNJ10, KIRREL3, LCP2, MAP2K6, MGAT3, NAP1L1, NFIA, NRG2, PLCB2, SHKBP1, UBE2J2
Column: 41540_2019_90_MOESM4_ESM.xlsx-CRC_GeneSets-Unnamed_420
Caption: of the data, the clusters of co-expression (subsequently referred to as modules, Supplemental Table **2**)  Supplemental Table 2

Genes (20): CNMD, CPNE4, DAZL, FTO, GRIN2C, GRIP1, H1-1, HBS1L, JMY, KCNJ15, KLC4, LEP, MAP3K20, MID1IP1, NCAPD2, NFIB, NSG2, PLD2, SIPA1, UBR4
Column: 41540_2019_90_MOESM4_ESM.xlsx-CRC_GeneSets-Unnamed_421
Caption: of the data, the clusters of co-expression (subsequently referred to as modules, Supplemental Table **2**)  Supplemental Table 2

Genes (18): CNNM1, CPNE7, DBN1, DGKI, FUBP1, GRM8, KANSL1L, KCNN3, KLF3, LGMN, LIPH, MAP7D2, NCAPH, NKTR, NTN1, PLIN5, SIRT6, UEVLD
Column: 41540_2019_90_MOESM4_ESM.xlsx-CRC_GeneSets-Unnamed_422
Caption: of the data, the clusters of co-expression (subsequently referred to as modules, Supplemental Table **2**)  Supplemental Table 2

Genes (22): CNNM3, CPO, DCBLD1, DIO2, FCSK, GSC2, GSPT2, H3C3, HDAC2, KANSL3, KIAA1549L, KLF4, LHFPL2, LMNA, MAPK13, MIOX, NCBP2, NLN, NTSR1, POLD3, SLAMF9, UQCRH
Column: 41540_2019_90_MOESM4_ESM.xlsx-CRC_GeneSets-Unnamed_423
Caption: of the data, the clusters of co-expression (subsequently referred to as modules, Supplemental Table **2**)  Supplemental Table 2

Genes (17): CNR2, DCBLD2, DIP2C, FURIN, GSG1, GSS, HDAC4, KAT6B, KLHDC7B, KLHL13, LHX2, MAPRE1, NUCLEOLIN, OAZ3, POU3F2, SLC1A5, USP33
Column: 41540_2019_90_MOESM4_ESM.xlsx-CRC_GeneSets-Unnamed_424
Caption: of the data, the clusters of co-expression (subsequently referred to as modules, Supplemental Table **2**)  Supplemental Table 2

Genes (18): CCNP, CRABP1, DCHS1, DIRAS3, FUS, GTF2IRD1, GTSF1L, H2AC18, HDDC2, KBTBD3, KLHL32, KLHL6, LILRA3, MBTD1, NDUFA9, NPHP3, SLC4A10, USP48
Column: 41540_2019_90_MOESM4_ESM.xlsx-CRC_GeneSets-Unnamed_425
Caption: of the data, the clusters of co-expression (subsequently referred to as modules, Supplemental Table **2**)  Supplemental Table 2

Genes (15): CRB1, DCLK1, FUT1, GUCA2A, GYPE, HEATR3, HMGB4, KCNU1, KLK1, KLRB1, LILRA5, MCUR1, NDUFA10, SLC25A29, UTP11
Column: 41540_2019_90_MOESM4_ESM.xlsx-CRC_GeneSets-Unnamed_426
Caption: of the data, the clusters of co-expression (subsequently referred to as modules, Supplemental Table **2**)  Supplemental Table 2

Genes (19): CNTLN, CRIP3, DCLK2, DIXDC1, FUT4, GUCA2B, GZMM, HELB, HMHB1, KCTD18, KLK6, KLRC1, LILRA6, NDUFA12, NPIPA1, ODAPH, PRKG2, SLC38A7, VANGL1
Column: 41540_2019_90_MOESM4_ESM.xlsx-CRC_GeneSets-Unnamed_427
Caption: of the data, the clusters of co-expression (subsequently referred to as modules, Supplemental Table **2**)  Supplemental Table 2

Genes (20): CIMAP1A, CNTN5, CRISP1, DCN, DKK2, FXYD5, GUCY2C, H1-8, HELLS, HNF1A, KDM2A, KLK7, LILRB1, ME3, MNT, NDUFB3, NPIPA8, PROZ, SLC39A3, VPS13D
Column: 41540_2019_90_MOESM4_ESM.xlsx-CRC_GeneSets-Unnamed_428
Caption: of the data, the clusters of co-expression (subsequently referred to as modules, Supplemental Table **2**)  Supplemental Table 2

Genes (21): CNTNAP4, CRISP2, DDIT4L, DKK3, G6PC1, H1-0, H2BW2, HESX1, HOXA6, KDM5A, KLK8, KLRC3, LILRB2, MECOM, MORN4, NDUFB8, NPIPB5, ODF4, PRPH, SLC44A2, WASF2
Column: 41540_2019_90_MOESM4_ESM.xlsx-CRC_GeneSets-Unnamed_429
Caption: of the data, the clusters of co-expression (subsequently referred to as modules, Supplemental Table **2**)  Supplemental Table 2

Genes (16): COL4A6, CRLF2, DDR2, DLC1, GABARAPL2, H2AJ, HIBCH, KHDC4, KLK10, KLRC4, LILRB3, MEP1A, MSI1, OLAH, SMAGP, WDR44
Column: 41540_2019_90_MOESM4_ESM.xlsx-CRC_GeneSets-Unnamed_430
Caption: of the data, the clusters of co-expression (subsequently referred to as modules, Supplemental Table **2**)  Supplemental Table 2

Genes (16): COL6A6, CRMP1, DDX6, DLX5, HIF1AN, HOXB1, KLK11, MACROH2A2, MEST, MSMB, NDUFS1, NR2C2, OLFM2, PRSS21, SMARCA4, WDR47
Column: 41540_2019_90_MOESM4_ESM.xlsx-CRC_GeneSets-Unnamed_431
Caption: of the data, the clusters of co-expression (subsequently referred to as modules, Supplemental Table **2**)  Supplemental Table 2

Genes (20): COL9A2, CRTAC1, DEGS1, DMRT3, GADD45GIP1, HAMP, HAVCR1, HINT3, HOXD4, KATNIP, KLK12, KLRD1, LILRB4, METTL9, MTF1, NECAP1, NRBP2, OOEP, SMARCB1, WDR77
Column: 41540_2019_90_MOESM4_ESM.xlsx-CRC_GeneSets-Unnamed_432
Caption: of the data, the clusters of co-expression (subsequently referred to as modules, Supplemental Table **2**)  Supplemental Table 2

Genes (20): COL23A1, CRTC1, DENND5A, DNAJB4, GALNS, HAS1, HCAR1, HOXD12, KLRG1, KRT6A, LIMD2, MATCAP1, MEX3A, MUC6, NEDD1, NRDC, OR2B6, PTPRN, SMARCD1, WLS
Column: 41540_2019_90_MOESM4_ESM.xlsx-CRC_GeneSets-Unnamed_433
Caption: of the data, the clusters of co-expression (subsequently referred to as modules, Supplemental Table **2**)  Supplemental Table 2

Genes (17): BTBD8, COL25A1, CRTC2, DEPP1, DNAJB5, GANAB, HCN2, HPCA, KMO, KRT6B, MUC8, NELL1, NSUN5, OR2H2, PTPRO, SMG7, WRAP73
Column: 41540_2019_90_MOESM4_ESM.xlsx-CRC_GeneSets-Unnamed_434
Caption: of the data, the clusters of co-expression (subsequently referred to as modules, Supplemental Table **2**)  Supplemental Table 2

Genes (19): BLTP1, COLEC10, CRYBA1, DES, DNALI1, GAS6, HDAC11, HDGFL2, HJURP, HPCAL4, KYNU, LONRF3, MKRN3, MXD3, NEMP1, OR4D2, PTPRU, SMG9, YARS1
Column: 41540_2019_90_MOESM4_ESM.xlsx-CRC_GeneSets-Unnamed_435
Caption: of the data, the clusters of co-expression (subsequently referred to as modules, Supplemental Table **2**)  Supplemental Table 2

Genes (17): COLEC11, CRYGB, DNER, GAST, HEATR5B, HEATR6, HKDC1, KIAA1143, KRT8, LAG3, MLLT3, MYBPC2, NFU1, ORM2, PLAAT1, SMIM7, YBX1
Column: 41540_2019_90_MOESM4_ESM.xlsx-CRC_GeneSets-Unnamed_436
Caption: of the data, the clusters of co-expression (subsequently referred to as modules, Supplemental Table **2**)  Supplemental Table 2

Genes (17): COQ8B, CSF3, DGKI, DNM1, GATAD2A, HELZ2, HLCS, LAIR1, LPAR5, MME, NFYA, NT5C2, PAK3, PLAAT5, RAB3IL1, SMPD1, YIPF1
Column: 41540_2019_90_MOESM4_ESM.xlsx-CRC_GeneSets-Unnamed_437
Caption: of the data, the clusters of co-expression (subsequently referred to as modules, Supplemental Table **2**)  Supplemental Table 2

Genes (20): COX6B2, CSHL1, DIO2, GBF1, HENMT1, HEXIM2, HLTF, HS3ST6, KIN, KRT17, LAPTM5, LIPA, LPCAT4, LPIN3, MYL7, NFYB, NUCKS1, PAMR1, SNORC, YIPF5
Column: 41540_2019_90_MOESM4_ESM.xlsx-CRC_GeneSets-Unnamed_438
Caption: of the data, the clusters of co-expression (subsequently referred to as modules, Supplemental Table **2**)  Supplemental Table 2

Genes (20): COX7B2, DIP2C, DOCK1, GCDH, HES6, HJV, HMGN1, HSD3B1, KLHDC1, KRT18, LITAF, LRCH4, LRG1, MOCS3, MYL10, NHLRC2, NUMBL, PAPOLB, RASGRF1, YRDC
Column: 41540_2019_90_MOESM4_ESM.xlsx-CRC_GeneSets-Unnamed_439
Caption: of the data, the clusters of co-expression (subsequently referred to as modules, Supplemental Table **2**)  Supplemental Table 2

Genes (18): COX10, DIRAS3, DOCK4, GCGR, H1-1, HHLA2, HMGN4, HSPA1L, KRT19, LCK, LRFN3, LRIG3, MOGAT3, MYL11, NIF3L1, PAX6, RBFOX3, YTHDF2
Column: 41540_2019_90_MOESM4_ESM.xlsx-CRC_GeneSets-Unnamed_440
Caption: of the data, the clusters of co-expression (subsequently referred to as modules, Supplemental Table **2**)  Supplemental Table 2

Genes (17): CP, CSMD3, DOCK11, GDE1, HILPDA, HMGN5, HSPB9, KLHL20, KRT80, LCP1, LRP10, LRP3, MPP1, MYPOP, NIFK, PAX9, YWHAH
Column: 41540_2019_90_MOESM4_ESM.xlsx-CRC_GeneSets-Unnamed_441
Caption: of the data, the clusters of co-expression (subsequently referred to as modules, Supplemental Table **2**)  Supplemental Table 2

Genes (21): CPA2, CSN2, DIXDC1, DOK5, GDF3, H3C3, HIPK1, HMMR, HTN3, KLHL28, KRTAP1-5, LCP2, LRRC56, LRRC66, MPZL3, NACC1, NMD3, OGT, PCP4L1, SNRNP70, TSLIG1
Column: 41540_2019_90_MOESM4_ESM.xlsx-CRC_GeneSets-Unnamed_442
Caption: of the data, the clusters of co-expression (subsequently referred to as modules, Supplemental Table **2**)  Supplemental Table 2

Genes (18): CPA4, CSN3, DKK2, DOK6, GEMIN7, HM13, HNRNPA0, HTR1E, KRTAP5-9, LEP, LRRC71, LYG1, MRGBP, NALCN, NOA1, ORAI2, SNRPA, ZBTB37
Column: 41540_2019_90_MOESM4_ESM.xlsx-CRC_GeneSets-Unnamed_443
Caption: of the data, the clusters of co-expression (subsequently referred to as modules, Supplemental Table **2**)  Supplemental Table 2

Genes (19): CPB1, DKK3, DPT, GFAP, H2AC18, HMGCS2, HTR5A, KMT2A, KSR2, LGMN, LRRC74A, LYZ, MSL1, NAT16, NOC3L, OTUD3, PDE6G, SNRPD2, ZBTB40
Column: 41540_2019_90_MOESM4_ESM.xlsx-CRC_GeneSets-Unnamed_444
Caption: of the data, the clusters of co-expression (subsequently referred to as modules, Supplemental Table **2**)  Supplemental Table 2

Genes (20): CPB2, CSPG5, DLC1, DPY19L2, GFI1B, HMGB4, HNF4A, HTR7, KMT2C, L1TD1, LHFPL2, LRRK1, MAGI1, MSX2, NCDN, NOC4L, PEBP4, RDH8, SPATC1L, ZBTB48
Column: 41540_2019_90_MOESM4_ESM.xlsx-CRC_GeneSets-Unnamed_445
Caption: of the data, the clusters of co-expression (subsequently referred to as modules, Supplemental Table **2**)  Supplemental Table 2

Genes (22): CPEB1, CSRNP3, DLX5, DPYSL2, GFOD2, HMHB1, HNMT, HNRNPF, HUS1B, KMT2E, LAMA1, LHX2, LRRN4, MALL, MTG2, NEK8, NOL10, PAN2, PELP1, RFX6, SPHK2, ZCCHC17
Column: 41540_2019_90_MOESM4_ESM.xlsx-CRC_GeneSets-Unnamed_446
Caption: of the data, the clusters of co-expression (subsequently referred to as modules, Supplemental Table **2**)  Supplemental Table 2

Genes (22): CPN1, CSRP3, DMRT3, DPYSL3, GINS2, HNF1A, HNRNPH3, HOXB3, HYI, KMT5B, LAMA3, LILRA3, LTB4R2, MAOA, MTHFSD, NEK10, NOLC1, PATL2, PHYHIPL, RIMBP2, SPINT2, ZDHHC18
Column: 41540_2019_90_MOESM4_ESM.xlsx-CRC_GeneSets-Unnamed_447
Caption: of the data, the clusters of co-expression (subsequently referred to as modules, Supplemental Table **2**)  Supplemental Table 2

Genes (22): CPN2, CST5, DNAJB4, DPYSL4, GINS3, HNRNPLL, HOXA6, HOXB4, KPNA5, LAMB3, LILRA5, LPXN, LTK, MAP3K5, MUC12, NEMP2, NOP2, PCCA, PI16, RIMS1, SPPL2B, ZFAND2B
Column: 41540_2019_90_MOESM4_ESM.xlsx-CRC_GeneSets-Unnamed_448
Caption: of the data, the clusters of co-expression (subsequently referred to as modules, Supplemental Table **2**)  Supplemental Table 2

Genes (20): CPNE4, CST8, DNAJB5, DSE, GIPC1, HNRNPR, HOXB5, ICAM4, KSR1, LAMC2, LILRA6, LRRC8C, LY6D, MUC20, NEU2, NOP58, PIANP, RIPPLY1, SPRR2G, ZMPSTE24
Column: 41540_2019_90_MOESM4_ESM.xlsx-CRC_GeneSets-Unnamed_449
Caption: of the data, the clusters of co-expression (subsequently referred to as modules, Supplemental Table **2**)  Supplemental Table 2

Genes (21): CIMAP3, CPNE7, CST9L, DNALI1, DSEL, GIT1, HOXB1, HOXB6, HOXD9, IFNA6, L3MBTL3, LCN2, LILRB1, LRRK2, LYPD1, MYC, NEUROG1, NPM3, PCDHGA8, SPTAN1, ZNF267
Column: 41540_2019_90_MOESM4_ESM.xlsx-CRC_GeneSets-Unnamed_450
Caption: of the data, the clusters of co-expression (subsequently referred to as modules, Supplemental Table **2**)  Supplemental Table 2

Genes (21): CPO, DNER, DST, GLB1L2, HOXB7, HOXD10, HOXD4, LANCL3, LDHA, LILRB2, LSP1, LZTS1, MARK1, MYCL, NEUROG3, NR2C1, PCF11, PIK3R6, RND2, SRRT, ZNF436
Column: 41540_2019_90_MOESM4_ESM.xlsx-CRC_GeneSets-Unnamed_451
Caption: of the data, the clusters of co-expression (subsequently referred to as modules, Supplemental Table **2**)  Supplemental Table 2

Genes (21): DNM1, DSTYK, GMPPA, HOXB8, HOXD11, HOXD12, IGFN1, LARP4B, LDHD, LILRB3, LST1, MAP3K10, MAST3, MYEF2, NFE2, NSMCE4A, PCNX2, PLA2G4D, RNF212B, SSBP3, ZNF593
Column: 41540_2019_90_MOESM4_ESM.xlsx-CRC_GeneSets-Unnamed_452
Caption: of the data, the clusters of co-expression (subsequently referred to as modules, Supplemental Table **2**)  Supplemental Table 2

Genes (19): CRABP1, CTCFL, DTX3, GOT2, HOXB9, HOXD13, HPCA, LARS1, LDLR, LTB, MATN2, MYLIP, NGF, NUDT5, PDE11A, PLCB2, ROS1, SSH3, ZNF644
Column: 41540_2019_90_MOESM4_ESM.xlsx-CRC_GeneSets-Unnamed_453
Caption: of the data, the clusters of co-expression (subsequently referred to as modules, Supplemental Table **2**)  Supplemental Table 2

Genes (20): CRB1, CTNND2, DOCK1, GPI, HOXB13, HPCAL4, HPS3, LEMD1, LEMD2, LILRB4, LTF, MAPK8IP2, MB, MYO10, NLRP4, NUP35, PLD2, RUNDC3A, STAP2, ZNF691
Column: 41540_2019_90_MOESM4_ESM.xlsx-CRC_GeneSets-Unnamed_454
Caption: of the data, the clusters of co-expression (subsequently referred to as modules, Supplemental Table **2**)  Supplemental Table 2

Genes (21): CRIP3, CTRB2, DOCK4, DUSP3, GPR3, HSDL1, IGLL1, LENG8, LGALS4, LIMD2, LXN, MAPKBP1, MBOAT1, MYO15B, NLRX1, NUP37, PLAAT1, PLIN5, RXRG, STEAP3, ZYG11B
Column: 41540_2019_90_MOESM4_ESM.xlsx-CRC_GeneSets-Unnamed_455
Caption: of the data, the clusters of co-expression (subsequently referred to as modules, Supplemental Table **2**)  Supplemental Table 2

Genes (20): CRISP1, CTRL, DOCK11, DVL3, GPR35, HS6ST1, HSF2, IGLON5, LGALS3, LGR4, LY9, MBOAT2, MYOM3, NOX5, NUP43, PDYN, PLAAT5, POLD3, SCGB1D1, STK11
Column: 41540_2019_90_MOESM4_ESM.xlsx-CRC_GeneSets-Unnamed_456
Caption: of the data, the clusters of co-expression (subsequently referred to as modules, Supplemental Table **2**)  Supplemental Table 2

Genes (20): CRISP2, CTSG, DOK5, DYNC1LI2, GPR55, HS3ST6, HSD11B2, HSP90AB1, LGR6, LIN54, LY86, MAS1L, MCEE, MYRIP, NPBWR1, NUP107, PECR, POU3F2, SCN2A, STRN4
Column: 41540_2019_90_MOESM4_ESM.xlsx-CRC_GeneSets-Unnamed_457
Caption: of the data, the clusters of co-expression (subsequently referred to as modules, Supplemental Table **2**)  Supplemental Table 2

Genes (17): CRLF2, CTSW, DOK6, DYNC2H1, GPR108, HSD3B1, HUNK, IGSF22, LIF, LY96, MASP2, MCTP2, NPHS1, OAT, PELI1, SCN5A, STXBP2
Column: 41540_2019_90_MOESM4_ESM.xlsx-CRC_GeneSets-Unnamed_458
Caption: of the data, the clusters of co-expression (subsequently referred to as modules, Supplemental Table **2**)  Supplemental Table 2

Genes (18): CRMP1, CTXN3, DPT, DYSF, GPRC5C, HSPA13, HSPA1L, IL3RA, LIMA1, LYL1, MAST1, MCU, NCBP2AS2, NPPA, ODC1, PGF, SCNN1A, SUGP1
Column: 41540_2019_90_MOESM4_ESM.xlsx-CRC_GeneSets-Unnamed_459
Caption: of the data, the clusters of co-expression (subsequently referred to as modules, Supplemental Table **2**)  Supplemental Table 2

Genes (17): CROCC, CUZD1, DPY19L2, DZIP1, GPRC5D, HSPA14, HSPB9, ID1, LYPD5, MBD4, ME1, NCK2, NPY, ORAI1, PRKG2, SCP2D1, SUPT5H
Column: 41540_2019_90_MOESM4_ESM.xlsx-CRC_GeneSets-Unnamed_460
Caption: of the data, the clusters of co-expression (subsequently referred to as modules, Supplemental Table **2**)  Supplemental Table 2

Genes (19): CRTAC1, CXorf65, DPYSL2, EBF1, GPRIN1, HSPD1, HTN3, ID2, LIPA, MAP4K1, MC1R, METTL25, NCKAP5, NSUN4, ORC4, PHC3, PROZ, SCUBE3, SWSAP1
Column: 41540_2019_90_MOESM4_ESM.xlsx-CRC_GeneSets-Unnamed_461
Caption: of the data, the clusters of co-expression (subsequently referred to as modules, Supplemental Table **2**)  Supplemental Table 2

Genes (18): CRTC1, CYB561D1, DPYSL3, ECM1, GPT2, HSPE1, HTR1E, ID3, IL13, LITAF, NCOA3, NSUN6, ORC6, PHIP, PRPH, SEC14L3, SLC60A1, SYCE2
Column: 41540_2019_90_MOESM4_ESM.xlsx-CRC_GeneSets-Unnamed_462
Caption: of the data, the clusters of co-expression (subsequently referred to as modules, Supplemental Table **2**)  Supplemental Table 2

Genes (18): CRTC2, CYBA, DPYSL4, ECM2, GPX4, HTR5A, HYAL4, ID4, IL17B, MED18, MGLL, NCOA5, NT5C1B, ORMDL1, PHYKPL, PRR9, SEMA3G, SZT2
Column: 41540_2019_90_MOESM4_ESM.xlsx-CRC_GeneSets-Unnamed_463
Caption: of the data, the clusters of co-expression (subsequently referred to as modules, Supplemental Table **2**)  Supplemental Table 2

Genes (17): CRYBA1, CYLC1, DSE, ECSCR, GRAMD1A, HTR7, HYKK, IFNLR1, IL17F, MARCO, MICU1, NCOA6, NUTM2B, OSGEPL1, PIGL, SERPINA4, TAF10
Column: 41540_2019_90_MOESM4_ESM.xlsx-CRC_GeneSets-Unnamed_464
Caption: of the data, the clusters of co-expression (subsequently referred to as modules, Supplemental Table **2**)  Supplemental Table 2

Genes (16): CRYBB1, CYLC2, DSEL, EDIL3, GRM2, IAPP, IFT52, IL17RD, MBNL1, MIGA2, NDRG2, PA2G4, PIKFYVE, PRSS21, SERPINB13, TBC1D10B
Column: 41540_2019_90_MOESM4_ESM.xlsx-CRC_GeneSets-Unnamed_465
Caption: of the data, the clusters of co-expression (subsequently referred to as modules, Supplemental Table **2**)  Supplemental Table 2

Genes (17): CRYGB, DST, EDNRA, GRM5, HUS1B, IDE, IFT74, IL17RE, LIPH, MCEMP1, MEPE, NDRG3, NYX, PARG, PJVK, SERPIND1, TBCB
Column: 41540_2019_90_MOESM4_ESM.xlsx-CRC_GeneSets-Unnamed_466
Caption: of the data, the clusters of co-expression (subsequently referred to as modules, Supplemental Table **2**)  Supplemental Table 2

Genes (17): CRYGS, CYP1A1, DSTYK, EDNRB, GRWD1, HYI, IHH, IL20RB, LMNA, MCOLN1, MESP2, NEBL, OBP2A, PARPBP, PTPRN, SHISA9, TBX5
Column: 41540_2019_90_MOESM4_ESM.xlsx-CRC_GeneSets-Unnamed_467
Caption: of the data, the clusters of co-expression (subsequently referred to as modules, Supplemental Table **2**)  Supplemental Table 2

Genes (16): CSAD, CYP2A6, DTX3, EFCC1, GSE1, IFT57, IL2RG, INSIG2, MCTP1, MFSD2B, NECAB3, OBP2B, PASK, PTPRO, SIGLECL1, TCF3
Column: 41540_2019_90_MOESM4_ESM.xlsx-CRC_GeneSets-Unnamed_468
Caption: of the data, the clusters of co-expression (subsequently referred to as modules, Supplemental Table **2**)  Supplemental Table 2

Genes (16): CSF3, CYP2B6, EFEMP1, GSK3A, ICAM4, IGF2BP3, IL17RB, IQCC, MFNG, MGARP, NEDD4, OGFOD2, PAWR, PTPRU, SIX3, TCOF1
Column: 41540_2019_90_MOESM4_ESM.xlsx-CRC_GeneSets-Unnamed_469
Caption: of the data, the clusters of co-expression (subsequently referred to as modules, Supplemental Table **2**)  Supplemental Table 2

Genes (16): CSHL1, CYP2C9, DRC10, DUSP3, EFEMP2, GSPT1, IFNA6, IL1RAP, IL22RA1, MFSD1, MGAT3, NELFCD, OR2F1, PCBD1, SLC1A6, TECR
Column: 41540_2019_90_MOESM4_ESM.xlsx-CRC_GeneSets-Unnamed_470
Caption: of the data, the clusters of co-expression (subsequently referred to as modules, Supplemental Table **2**)  Supplemental Table 2

Genes (14): CYP2C19, DUSP5, EFS, GSTP1, IL23R, IL33, IQCF5, MGAT1, NEU1, OR3A2, PCBP2, RAB3IL1, SLC2A9, TFPT
Column: 41540_2019_90_MOESM4_ESM.xlsx-CRC_GeneSets-Unnamed_471
Caption: of the data, the clusters of co-expression (subsequently referred to as modules, Supplemental Table **2**)  Supplemental Table 2

Genes (14): CYP2E1, EGFL6, GTF2F1, IGFN1, ILDR1, ILKAP, IQCF6, MID1IP1, NEURL1B, OR3A3, PCGF5, PNISR, SLC5A8, THOP1
Column: 41540_2019_90_MOESM4_ESM.xlsx-CRC_GeneSets-Unnamed_472
Caption: of the data, the clusters of co-expression (subsequently referred to as modules, Supplemental Table **2**)  Supplemental Table 2

Genes (17): CSMD3, CYP2F1, DVL3, EGFL7, GTF3C1, IMMT, INPP5J, IQCN, LPXN, MMP1, NEURL2, OR51E2, PCGF6, PODNL1, RASGRF1, SLC5A10, TICAM1
Column: 41540_2019_90_MOESM4_ESM.xlsx-CRC_GeneSets-Unnamed_473
Caption: of the data, the clusters of co-expression (subsequently referred to as modules, Supplemental Table **2**)  Supplemental Table 2

Genes (18): CSN2, CYP4A22, DYNC1LI2, EGFLAM, GTPBP3, IMP4, INSL5, IQSEC2, LRRC8C, MIOX, MISP3, MMP3, NFATC2, PDCD10, POGZ, RBFOX3, SLC8A3, TIMM13
Column: 41540_2019_90_MOESM4_ESM.xlsx-CRC_GeneSets-Unnamed_474
Caption: of the data, the clusters of co-expression (subsequently referred to as modules, Supplemental Table **2**)  Supplemental Table 2

Genes (17): CSN3, CYP4B1, DYNC2H1, H2AX, IGLL1, IRAK2, IRGC, LRRK2, MLPH, MMP9, NFS1, P2RX6, PDCD11, POLH, RBKS, SLC12A5, TIMM29
Column: 41540_2019_90_MOESM4_ESM.xlsx-CRC_GeneSets-Unnamed_475
Caption: of the data, the clusters of co-expression (subsequently referred to as modules, Supplemental Table **2**)  Supplemental Table 2

Genes (17): CYP4F12, DYSF, EGR2, HAGH, IGLON5, ING5, IRX2, ISX, LSP1, MLXIP, MMP10, NKD1, PANX2, PDCL3, POLR2J3, SLC15A1, TIMM44
Column: 41540_2019_90_MOESM4_ESM.xlsx-CRC_GeneSets-Unnamed_476
Caption: of the data, the clusters of co-expression (subsequently referred to as modules, Supplemental Table **2**)  Supplemental Table 2

Genes (15): CSPG5, CYP4Z1, DZIP1, EHD2, INHBE, IRX3, ITCH, LNPEP, LST1, MMP12, MMP7, PARD3, PDHX, SLC15A2, TIMM50
Column: 41540_2019_90_MOESM4_ESM.xlsx-CRC_GeneSets-Unnamed_477
Caption: of the data, the clusters of co-expression (subsequently referred to as modules, Supplemental Table **2**)  Supplemental Table 2

Genes (17): CSRNP3, CYP8B1, DZIP1L, EHD3, HCFC1, IGSF22, INPP5A, ISL2, ITGA2, LTB, MMP15, MNDA, NKD2, PARD6A, PDIA4, SLC25A22, TLN1
Column: 41540_2019_90_MOESM4_ESM.xlsx-CRC_GeneSets-Unnamed_478
Caption: of the data, the clusters of co-expression (subsequently referred to as modules, Supplemental Table **2**)  Supplemental Table 2

Genes (19): CSRP3, CYP11A1, EBF1, EID2B, HCN3, IL3RA, INTS13, ISYNA1, ITGA9, LONRF3, LTF, MNT, MOB3A, MOB3B, NMNAT3, PBX4, PDIA6, SLC35F4, TMEM86B
Column: 41540_2019_90_MOESM4_ESM.xlsx-CRC_GeneSets-Unnamed_479
Caption: of the data, the clusters of co-expression (subsequently referred to as modules, Supplemental Table **2**)  Supplemental Table 2

Genes (18): CST5, CYP19A1, ECM1, EID3, HCRT, IPMK, ITGA2B, ITM2C, LXN, MORN4, MPEG1, MRAP2, NMT2, PCBP4, PDSS1, POU2F1, RDH8, TMEM120B
Column: 41540_2019_90_MOESM4_ESM.xlsx-CRC_GeneSets-Unnamed_480
Caption: of the data, the clusters of co-expression (subsequently referred to as modules, Supplemental Table **2**)  Supplemental Table 2

Genes (20): CST8, CYP26A1, ECM2, ELAVL4, HECTD4, IPO8, IYD, JAKMIP1, LPAR5, LY9, MPO, MS4A8, MSI1, NOD2, PCDH10, PEBP1, POU5F1, RFX6, SMIM2, TMEM127
Column: 41540_2019_90_MOESM4_ESM.xlsx-CRC_GeneSets-Unnamed_481
Caption: of the data, the clusters of co-expression (subsequently referred to as modules, Supplemental Table **2**)  Supplemental Table 2

Genes (20): CST9L, CYP27B1, ECSCR, ELK3, HIGD2A, IL13, IQGAP3, JARID2, JSRP1, LPCAT4, LY86, MSLN, MSMB, NOL4L, PCDHA5, PEX5, POU5F1B, RIMBP2, SMR3A, TMEM147
Column: 41540_2019_90_MOESM4_ESM.xlsx-CRC_GeneSets-Unnamed_482
Caption: of the data, the clusters of co-expression (subsequently referred to as modules, Supplemental Table **2**)  Supplemental Table 2

Genes (17): CYSLTR2, EDIL3, ELN, IL17B, IRAK1BP1, KANK1, KAZALD1, LRG1, LY96, MROH9, MST1R, MTF1, PCDHA10, PGAM5, RIMS1, SMR3B, TMEM160
Column: 41540_2019_90_MOESM4_ESM.xlsx-CRC_GeneSets-Unnamed_483
Caption: of the data, the clusters of co-expression (subsequently referred to as modules, Supplemental Table **2**)  Supplemental Table 2

Genes (18): EDNRA, ELOVL4, HIKESHI, IL17F, IWS1, KBTBD11, KCNA6, LRIG3, LYL1, MS4A1, MT1E, MUC6, NOTUM, PCP2, PHB2, POU5F1B, RIN1, TMEM161A
Column: 41540_2019_90_MOESM4_ESM.xlsx-CRC_GeneSets-Unnamed_484
Caption: of the data, the clusters of co-expression (subsequently referred to as modules, Supplemental Table **2**)  Supplemental Table 2

Genes (18): CTCFL, DAB1, EDNRB, ELOVL5, HINFP, IL17RD, KANSL2, KBTBD12, KCNA10, LRP10, LYPD5, MS4A4A, MUC8, NOX1, PDE1B, PPP1R10, RIPPLY1, TMEM184B
Column: 41540_2019_90_MOESM4_ESM.xlsx-CRC_GeneSets-Unnamed_485
Caption: of the data, the clusters of co-expression (subsequently referred to as modules, Supplemental Table **2**)  Supplemental Table 2

Genes (19): CTF1, DACT2, EFCC1, ELSPBP1, HIRIP3, IL17RE, KATNA1, KCNAB3, KCNC3, LRRC66, MAP4K1, MS4A6A, MT1F, MXD3, NPAS2, PDIA2, PHF19, PRDM2, TMEM205
Column: 41540_2019_90_MOESM4_ESM.xlsx-CRC_GeneSets-Unnamed_486
Caption: of the data, the clusters of co-expression (subsequently referred to as modules, Supplemental Table **2**)  Supplemental Table 2

Genes (18): CTNND2, DALRD3, EFEMP1, EMCN, H3C1, IL20RB, KBTBD4, KCNH6, KCNK5, LYG1, MS4A7, MT1G, MYBPC2, NPNT, PHTF1, PRKCA, RND2, TMEM214
Column: 41540_2019_90_MOESM4_ESM.xlsx-CRC_GeneSets-Unnamed_487
Caption: of the data, the clusters of co-expression (subsequently referred to as modules, Supplemental Table **2**)  Supplemental Table 2

Genes (17): CTRB2, DAND5, EFEMP2, EMILIN1, INSIG2, KCNJ11, KCNMB3, LYZ, MSR1, MT1H, NR0B2, PEX26, PIMREG, PRKCI, RNF212B, SP4, TNFRSF1A
Column: 41540_2019_90_MOESM4_ESM.xlsx-CRC_GeneSets-Unnamed_488
Caption: of the data, the clusters of co-expression (subsequently referred to as modules, Supplemental Table **2**)  Supplemental Table 2

Genes (19): CTRL, DAO, EFS, EML1, H3C7, IQCC, KCMF1, KCNMB4, MAGI1, MARCO, MT1HL1, MYL7, MYO1F, NR1I2, PGBD5, PITRM1, ROS1, SPACA7, TNFRSF12A
Column: 41540_2019_90_MOESM4_ESM.xlsx-CRC_GeneSets-Unnamed_489
Caption: of the data, the clusters of co-expression (subsequently referred to as modules, Supplemental Table **2**)  Supplemental Table 2

Genes (20): CNOT12, CTSG, DRC10, EGFL6, EMP3, H4C1, KCNE3, KCNK2, KCNQ1, MALL, MBNL1, MT1M, MYL10, MYO1G, NR6A1, PGK2, PKP2, PRM1, RUNDC3A, SPANXC
Column: 41540_2019_90_MOESM4_ESM.xlsx-CRC_GeneSets-Unnamed_490
Caption: of the data, the clusters of co-expression (subsequently referred to as modules, Supplemental Table **2**)  Supplemental Table 2

Genes (20): CTSW, DBNL, EGFL7, ENAH, HMBS, IQCF5, KCNJ4, KCNK10, KDM4C, MAOA, MCEMP1, MT1X, MYL11, NAGK, PHLDB3, PLEKHA1, PRPF38B, RXRG, SPATA12, TNPO2
Column: 41540_2019_90_MOESM4_ESM.xlsx-CRC_GeneSets-Unnamed_491
Caption: of the data, the clusters of co-expression (subsequently referred to as modules, Supplemental Table **2**)  Supplemental Table 2

Paper: PMC6459838 (part 27 of 35)
